Paper: PMC12882893
Source: Rummagene, which extracts columns of genes from supplementary tables. Genes are given as human symbols even where the study used another organism, and not in the table's order.

Column: 18_2026_6083_MOESM2_ESM.xlsx-Supplementary_Table_1-Supplementary_Table_1_A_list_of_Component_of_the_Mediator_complex_MED_Proteins
Genes (33): CCNC, CDK19, CDK8, MED1, MED10, MED11, MED12, MED12L, MED13, MED13L, MED14, MED15, MED16, MED17, MED18, MED19, MED20, MED21, MED22, MED23, MED24, MED25, MED26, MED27, MED28, MED29, MED30, MED31, MED4, MED6, MED7, MED8, MED9

Column: 18_2026_6083_MOESM2_ESM.xlsx-Supplementary_Table_4-Supplementary_Table_4_The_diferentially_upregulated_or_downregulated_expressed_genes_in_RNA-seq_T24-shMED8_vs_T24-shNC
Genes (1131): A4GALT, AADAC, ABCA1, ABCA10, ABCA13, ABCA3, ABCB4, ABCC3, ABCC9, ABHD14A-ACY1, ABHD16B, ABHD6, ABI3BP, ABITRAM, ABRAXAS1, ACBD7, ACP5, ACP7, ACSL3, ACSS1, ACVR1C, ADAM19, ADAM22, ADAM8, ADAMTS5, ADAMTS7, ADD3, ADGRF1, ADGRG1, ADGRG6, ADIRF, ADM, ADM2, ADPRH, AFAP1L2, AGXT2, AK6, AKR1C3, ALDH1A1, ALDH1L2, ALDH2, ALDH6A1, ALG12, ALMS1, ALOX5AP, ALOXE3, AMIGO3, AMMECR1, AMOTL1, AMPD3, AMTN, AMZ1, ANAPC15, ANAPC16, ANGPTL2, ANKEF1, ANKRD1, ANKRD13B, ANKRD18A, ANKRD18B, ANKRD30B, ANKRD34A, ANO9, ANTXR2, AP1M2, AP1S3, APBA1, APCDD1L, APOLD1, APPL1, AREG, ARHGAP19, ARHGAP22, ARHGEF37, ARHGEF4, ARL14EP, ARL4A, ARPC4-TTLL3, ARPIN, ARRDC4, ASAH2B, ASIC3, ASNS, ASPHD2, ASS1, ATAD3C, ATF1, ATF2, ATF3, ATF7-NPFF, ATL3, ATOH8, ATOSB, ATP6V0B, ATP6V1C1, ATP6V1F, ATP7B, ATP8A1, ATP8B2, ATP9A, ATR, B3GALT6, B3GNT5, B3GNT9, B4GALNT1, B4GALT5, BACH2, BAHCC1, BAMBI, BCAN, BCL2L13, BCL6, BCLAF1, BDKRB2, BEST4, BIRC3, BLVRB, BMAL1, BMERB1, BMF, BMP2K, BMP4, BMPER, BORCS7, BRI3, BRK1, BRSK1, BRSK2, BSCL2, BTBD8, BTC, BUB1, C12orf57, C15orf62, C19orf33, C1QTNF2, C1R, C1S, C1orf226, C2CD3, CAB39L, CABYR, CACNA2D4, CADM1, CALHM5, CAMK1G, CAMK2N1, CAMKK1, CAPN6, CARD16, CASTOR1, CASTOR2, CAT, CAV1, CBFB, CCDC121, CCDC28B, CCDC43, CCDC69, CCDC74A, CCDC80, CCL20, CCN2, CCN3, CCNA1, CCSER2, CD14, CD177, CD226, CD69, CD70, CD74, CD83, CDA, CDC42EP2, CDH18, CDK6, CDKAL1, CDKN1A, CDKN1C, CDR2L, CEND1, CENPK, CEP15, CERK, CFAP263, CFAP91, CGN, CHAC1, CHIC2, CHM, CHRNB1, CHST2, CILK1, CKB, CLCN7, CLDN11, CLEC11A, CLMB, CLN8, CLU, CMTM7, CMTM8, CNIH3, COL13A1, COL6A1, COL6A2, COL8A1, COXFA4L2, CPA4, CPD, CPN2, CRABP2, CRACD, CREB5, CRIM1, CRIP2, CRY2, CRYL1, CSF1, CSF3, CSPG4, CTHRC1, CTNS, CTSA, CTSD, CTSS, CUBN, CUL5, CXCL2, CXCL3, CXCL5, CXCL8, CYBC1, CYP27B1, CYP27C1, CYP2S1, CYP3A5, CYP51A1, DAB2IP, DACH1, DACT1, DAGLA, DAPK2, DBT, DCAKD, DDIT3, DDIT4L, DECR2, DEK, DENND1B, DEPP1, DHCR7, DHRS7, DIMT1, DIO2, DKK1, DLG1, DNAJC12, DNAJC22, DNAJC5, DOCK11, DOK7, DPP4, DRC10, DSP, DTNA, DTX4, DUSP4, DYNLRB1, DYSF, E2F8, EAF1, EBF4, ECE1, ECM1, EDN1, EDNRA, EFEMP1, EFNA1, EFNB3, EFR3B, EGR3, EHD1, EHF, EHHADH, EID3, ELF3, ELL3, ELMO3, ELOA, ELOVL4, ELOVL5, EMC6, EML5, EMP1, EMP2, ENC1, ENO2, ENOX2, EPB41L4A, EPHA2, EPHA4, EPHB2, EPHX4, EPOR, ERAP2, ERFE, ERICH5, ERMP1, ESM1, ETHE1, ETV1, ETV4, EVA1C, EXPH5, EXTL2, F2R, F2RL1, FABP4, FADS2, FAM117B, FAM131C, FAM161A, FAM171B, FAM217B, FAM24B, FAM43A, FAT3, FBXO2, FCGRT, FERMT1, FGF1, FGF13, FGFBP1, FGFR1, FGFR3, FHIP1A, FICD, FKBP1B, FLOT1, FLRT2, FN1, FNBP1, FOSL1, FOXA2, FOXF1, FOXP2, FRMD3, FSCN1, FST, FUZ, FYN, FZD7, FZD8, GABARAPL1, GABPA, GABPB2, GALM, GALNT1, GALNT12, GASK1B, GBP1, GBP3, GBP4, GCAT, GCHFR, GDA, GDF15, GDPD1, GEM, GEN1, GINM1, GIPC3, GJB2, GKAP1, GLI2, GLIS2, GLRB, GLT8D2, GLUL, GLYCTK, GMFB, GNPDA1, GNPTG, GOLT1B, GPAT3, GPC1, GPCPD1, GPM6A, GPNMB, GPR137B, GPR137C, GPR3, GPRASP3, GPRC5C, GRAMD1C, GRHL1, GRK5, GRN, GSE1, GSN, GTF2H5, H1-2, H2AC18, H2AC19, H2AC25, H2AC6, H2AC8, H2BC11, H2BC21, H2BC5, H2BC8, H3-7, H3C10, H3C6, H4C14, H4C15, H4C5, H4C8, HAPLN3, HCAR2, HCAR3, HCFC1R1, HDAC5, HELB, HEY1, HHEX, HIC1, HIF3A, HKDC1, HLA-DPB1, HLX, HMG20A, HMGA1, HMGCS1, HMMR, HNRNPH1, HNRNPLL, HOPX, HOXA10, HOXD1, HPCAL1, HPSE, HRK, HS3ST1, HSD17B14, HSP90AA1, HSPA4L, HSPD1, HSPG2, HTRA1, ICA1L, ID1, ID3, IDI1, IDUA, IFFO1, IFI27, IFI44, IFI44L, IFI6, IGF2, IGFBP1, IGSF3, IKZF2, IL13RA2, IL15RA, IL17RD, IL18, IL1A, IL1RAP, IL6, ING3, INSIG1, IQGAP1, IREB2, IRF2BPL, IRX3, IRX5, ISG20, ISM1, ITFG1, ITGA1, ITGA5, ITGB3, ITGB8, ITGBL1, ITM2C, ITPR3, ITPRIP, JADE1, JAG1, JAG2, JDP2, KBTBD2, KBTBD6, KCNAB2, KCND2, KCNJ2, KCNK3, KCNMB3, KCNQ3, KCNQ4, KCNT2, KCTD12, KCTD15, KCTD16, KDM4D, KIF20A, KIF5C, KLF2, KLHL11, KLHL27, KRABD5, KREMEN2, KRT19, KRT222, KRT81, KRTAP2-3, LAMC2, LANCL3, LAPTM5, LARP6, LAT, LAT2, LCOR, LDLR, LEPR, LFNG, LGALS3, LHPP, LHX1, LIFR, LIMS2, LIN7A, LIPA, LMCD1, LMLN, LMTK3, LNPEP, LOX, LPAR1, LPAR3, LPIN1, LPXN, LRMDA, LRPAP1, LRRC15, LRTOMT, LTBP1, LTBP3, LY96, LYNX1, LYPD3, LYRM7, LZTFL1, MACF1, MAFG, MAGEB2, MAMDC4, MAML3, MAN2B1, MANBA, MAP1A, MAP3K12, MAP7D3, MARCHF2, MARVELD2, MATN2, MATN3, MBLAC2, MBP, MCAM, MCOLN1, MDM2, MED24, MED8, MEGF6, MEGF9, MEIS3, MERTK, METTL8, MEX3B, MFAP2, MFSD2A, MGST3, MICALL2, MILR1, MLLT3, MMAA, MMAB, MMP16, MMP17, MMP24, MMRN2, MN1, MOB3B, MPP3, MPP4, MPZL2, MRC2, MROH1, MRPL43, MSH3, MSR1, MSX1, MTCL1, MTERF1, MTLN, MTMR12, MTUS1, MTX3, MVK, MYC, MYEF2, MYEOV, MYL5, MYO1B, N4BP2L1, N4BP3, NAB1, NACC2, NALCN, NAP1L5, NATD1, NAV2, NBDY, NBN, NCEH1, NCF2, NCKAP5, NDRG1, NDRG4, NDUFC2-KCTD14, NEK10, NEK8, NES, NETO1, NHS, NIPAL2, NIPAL3, NIPAL4, NKRF, NMNAT2, NOL4L, NOL8, NPAS2, NPC2, NPM1, NPR1, NPR2, NR1D1, NR2F1, NRCAM, NREP, NRG2, NRGN, NRIP3, NRROS, NTSR1, NUAK2, NUDT15, NXPE3, NXPH3, NXPH4, OAF, OASL, OCLN, OLFML2B, OMA1, OPA1, OR51B5, OSBP2, OTUB2, OTUD1, OTUD4, OXCT1, OXR1, OXTR, P2RX4, P2RY2, P3H2, PABPC4, PAG1, PALS1, PANK3, PAPPA2, PARN, PARP11, PARVG, PAX5, PBX1, PBXIP1, PCDH7, PCDHGA10, PCK2, PCLO, PCSK9, PDE1C, PDE4A, PDE4DIP, PDGFRL, PDZD4, PECAM1, PEDS1-UBE2V1, PEG10, PGBD2, PGF, PGPEP1, PHETA1, PHEX, PHGDH, PHKB, PHLDB2, PHLDB3, PIANP, PIK3C2B, PIK3CG, PIK3IP1, PIK3R3, PIM1, PINLYP, PITPNB, PKN1, PLA2G4A, PLA2G4C, PLA2G7, PLAAT3, PLAC8, PLAUR, PLCB2, PLCB4, PLCE1, PLD1, PLEK2, PLEKHA1, PLEKHH2, PLK2, PLPPR2, PMM2, PNPLA3, PODXL, POFUT1, POGLUT3, POMK, POU3F2, PPM1J, PPM1L, PPP1CA, PPP1CB, PPP1R12A, PPP4R4, PRAF2, PREX1, PRICKLE2, PRICKLE4, PRKAR2A, PRKCA, PRMT3, PRMT8, PROM2, PROX1, PRR16, PRR22, PRRT3, PRSS3, PRSS35, PSAP, PSD3, PTBP3, PTCHD4, PTGES, PTGS1, PTGS2, PTPRN2, PTPRR, PTX3, PURG, PUS7, PXDN, PYGL, PYROXD2, QPCT, QTRT2, RAB15, RAB20, RAB31, RAB39B, RAB3IL1, RAB6B, RAB8B, RABL3, RADX, RAP1B, RAPGEF3, RASA3, RASD1, RASGRF1, RASSF5, RBM43, RBMS3, RBP7, RCBTB2, REEP2, RELL2, RFX3, RGL1, RGP1, RGS2, RGS4, RHBDL3, RHEBL1, RHOB, RHOU, RIMS1, RIPOR2, RNASEK, RNASEL, RNF144B, RNF31, ROBO4, RPL22L1, RPL4, RPS6KA1, RPS6KA2, RRAGD, RRM2B, RSRC1, RTN4R, S100A13, S100A16, S100A4, S1PR5, SACK1A, SAMD12, SAMD14, SAMD15, SAYSD1, SCD, SCN1B, SCN2A, SCN3A, SCN5A, SCNN1A, SCPEP1, SEC23B, SEL1L3, SELENOW, SEMA3E, SEMA5A, SEMA6D, SEPTIN10, SERINC2, SERPINA6, SERPINB2, SERPINE1, SERPINE2, SESN2, SESN3, SEZ6L2, SGMS2, SGO2, SGPP2, SH2B2, SH2B3, SH2D2A, SH2D5, SH3BGR, SH3KBP1, SH3RF3, SH3TC1, SH3TC2, SHANK1, SHC3, SHISA4, SHLD2, SHROOM2, SIGLEC15, SIK1, SIRPB1, SIRPD, SKA1, SLC10A3, SLC16A10, SLC16A9, SLC17A5, SLC1A4, SLC20A1, SLC22A15, SLC22A4, SLC25A30, SLC26A11, SLC29A2, SLC2A12, SLC2A3, SLC31A2, SLC35E4, SLC36A1, SLC37A2, SLC43A2, SLC43A3, SLC45A1, SLC48A1, SLC4A8, SLCO3A1, SLCO4A1, SLFN13, SLFN5, SLIT2, SLITRK4, SLITRK6, SLPI, SMIM3, SNAP25, SNCA, SNCG, SNED1, SNN, SNRPN, SNX10, SOBP, SOCS1, SOD2, SOX4, SP140, SP9, SPAG4, SPARC, SPATA2, SPATA9, SPEF2, SPHK1, SPICE1, SPINT2, SPOCK1, SPOCK3, SPP1, SPRED3, SPRY4, SPSB1, SPTB, SPTBN2, SQLE, SREBF1, SRPX, ST3GAL1, ST3GAL6, ST6GAL1, ST6GALNAC6, STARD10, STARD8, STC1, STK26, STS, STX11, STX1A, STX3, STXBP6, SULF2, SUN3, SURF2, SUSD6, SV2A, SYBU, SYDE2, SYNE3, SYNGR3, SYNPO, SYT1, SYT11, TAGLN, TAL1, TAOK1, TARBP1, TATDN1, TBC1D30, TBC1D8, TBX2, TBX6, TCEA2, TCHH, TCN2, TCTA, TDG, TENM1, TENM3, TERT, TFPI, TFRC, TGFA, TGFBR1, TGFBR3, THAP11, THBS4, THEM6, THEMIS2, THOP1, TIAM1, TIE1, TIGD2, TIMP3, TIMP4, TJP2, TLCD1, TLL2, TLR4, TM6SF1, TMC7, TMCC2, TMED7-TICAM2, TMEFF2, TMEM132A, TMEM135, TMEM144, TMEM154, TMEM156, TMEM158, TMEM167B, TMEM182, TMEM200B, TMEM25, TMEM255B, TMEM276, TMEM45A, TMEM59L, TMEM86A, TMTC2, TNC, TNFAIP2, TNFAIP3, TNFAIP8, TNFRSF14, TNFRSF9, TNFSF12, TNFSF14, TNS2, TNXB, TOX2, TP53INP1, TPCN1, TPP1, TPRG1L, TPST2, TREX2, TRIB2, TRIM36, TRIM59, TRIOBP, TRMT10A, TRPV3, TSC22D3, TSPAN1, TSPAN15, TSPAN18, TTC21A, TTF1, TTF2, TUBB2A, TUBB3, TUBB4A, TXNIP, TXNRD1, TZMP1, UAP1, UBA6, UBE2L6, UBTD1, UBXN2B, ULK2, UPP1, USF3, USP43, UXS1, VAT1, VEGFB, VLDLR, VWA1, WDR45, WEE1, WIPI1, WNK4, WNT7B, WSCD1, WWC2, XDH, XK, XPNPEP3, XTBD1, YJEFN3, YPEL3, ZBED2, ZBTB18, ZBTB38, ZDHHC23, ZMAT3, ZNF117, ZNF121, ZNF138, ZNF160, ZNF17, ZNF208, ZNF239, ZNF285, ZNF358, ZNF365, ZNF391, ZNF404, ZNF429, ZNF430, ZNF507, ZNF518A, ZNF525, ZNF543, ZNF548, ZNF551, ZNF620, ZNF665, ZNF717, ZNF730, ZNF75A, ZNF813, ZNF821, ZNF853, ZNF862, ZNF888, ZNHIT3, ZSCAN31, ZSCAN5A, ZSWIM4, ZXDA

Column: 18_2026_6083_MOESM2_ESM.xlsx-Supplementary_Table_5-Supplementary_Table_5_The_diferentially_upregulated_or_downregulated_expressed_proteins_in_Astral-DIA_proteomics_T24-shMED8_vs_T24-shNC
Genes (371): A2M, ABCA13, ABCD1, ABHD5, ABRACL, ACAD11, ACAT2, ACOT8, ADA, ADIRF, AHNAK2, AKR1C1, AKR1C3, ALDH2, ALDH3A2, ALDOC, ALG12, AMDHD1, AMDHD2, AMMECR1, AMPD3, ANKRD13A, ASAH1, ASF1B, ATG10, ATL3, AXL, BCL2L13, BDP1, BHLHE40, BICD1, BNIP3, BNIP3L, BRAT1, BRD9, BTD, BTG3, C19orf12, C19orf33, C1orf174, C5orf24, C6, C8B, C9, CACNA2D1, CAMK2D, CAPRIN2, CARD19, CASP10, CBFB, CCT6B, CD63, CD70, CD82, CDC42EP2, CDCA7L, CDK6, CDKAL1, CENPM, CHFR, CHKB, CINP, CKMT2, CLCN7, CLDN11, CLEC11A, CLEC2B, CLN8, COL6A1, COL8A1, CPD, CPNE7, CPVL, CRIP2, CRYL1, CSGALNACT2, CSNK1G1, CSPG4, CST3, CTSA, CTSD, CTSS, DBT, DICER1, DIMT1, DMD, DNAJC9, DOCK11, DPP7, DPYSL2, DSP, DTWD2, EDEM2, EEF1A2, EEF1AKMT1, EFEMP1, EHD1, EIF4EBP1, ELFN2, ELOVL1, ELOVL5, EME1, ENO2, ENOX2, ERMP1, ETHE1, F2, F5, FABP4, FADS2, FAM107B, FAM228A, FASN, FBXL17, FCGRT, FHIP2A, FILIP1L, FPGS, GAN, GDA, GDPGP1, GFAP, GINS4, GK2, GLRX, GLUL, GNG11, GNL3L, GNPDA1, GPAT3, GPR39, GPRC5A, GPX1, GPX4, GRIA1, GRN, GSN, GSTO1, GTPBP2, H1-0, H1-1, HBD, HECTD2, HEXA, HEXB, HK1, HLA-B, HLA-C, HMGA1, HMGA2, HNRNPLL, HOXB9, HPCAL1, HS1BP3, HYLS1, IL18, IRAK3, IRF9, IRS2, ISG20, ITIH3, ITPR3, JMJD7, KAT6A, KBTBD2, KBTBD6, KCNAB1, KCNAB2, KCTD12, KDM4B, KIAA1217, KIF5C, KRT1, KRT10, KRT17, KRT19, KRT2, KRT9, KYNU, L1CAM, L3MBTL2, LAMC2, LCOR, LDLR, LGALS3, LIMD2, LONP1, LRCH4, LRMDA, LRP1, LYRM7, MAGEA1, MAGEA12, MAGEA6, MAK16, MANBA, MANBAL, MAP2K6, MAPK12, MARVELD1, MCAM, MECP2, MED8, MGST3, MID1IP1, MIMS2, MME, MPC1, MRC2, MROH1, MST1R, MTCL1, MTO1, NAB1, NACC2, NAT9, NBDY, NBEA, NCEH1, NDRG1, NDRG4, NEU1, NFIB, NHLRC3, NLRP13, NMRK1, NOD2, NOL12, NR2C1, NSD2, NT5C2, NUDT15, OCIAD2, OFD1, OIP5, OPHN1, OTUB2, OTUD4, P2RX4, PABPC4, PARP3, PATJ, PBXIP1, PCK2, PCYOX1L, PHETA1, PHEX, PHF19, PIP4P2, PITPNB, PLCB4, PLEKHG2, PLEKHG5, PLG, PLIN2, PMM2, PNPLA2, POFUT1, POLR3G, POMK, POU2F1, PRIMPOL, PRKAR2A, PRKCA, PSAP, PTBP3, PTS, RAB31, RAB8B, RAD54L2, RAD9A, RAP1A, RBMS3, REPS2, RIOK3, RNASET2, RNFT1, ROBO1, RPF1, RPL22L1, RRAGC, RXYLT1, S100A11, S100A13, SASH1, SCD, SCLT1, SCLY, SEC23B, SELENOF, SELENOH, SERPINB2, SETMAR, SFMBT1, SGSH, SH2B3, SH3D19, SH3KBP1, SH3RF1, SHROOM1, SINHCAF, SIRPA, SIRPB1, SLC17A5, SLC25A14, SLC26A11, SLC2A3, SLC39A11, SLC43A3, SLC4A10, SLC4A7, SLC67A1, SLC9A7, SLCO4A1, SMUG1, SNAPC2, SNCA, SNX16, SNX29, SOCS2, SPARC, SQOR, SRSF8, STING1, STK17A, STON2, SYNGR3, TAGLN, TASOR2, TBC1D12, TCEAL8, TCTN3, TEDC1, THOP1, TIFA, TIMM17A, TKFC, TLE4, TMBIM6, TMEM141, TMEM208, TMEM63A, TMOD2, TNC, TP73, TPCN1, TPP1, TPRG1L, TRIM68, TRPC5, TSPAN2, TSPYL1, TXNRD2, UAP1, UAP1L1, UPP1, USP22, USP43, UXS1, VAT1, VHL, VLDLR, VN1R5, VTN, WNT5B, WWC2, XDH, YBEY, ZC3HAV1L, ZNF24, ZNF593
